Paper: PMC10322706
Gene lists read by software from the paper's tables and supplementary files (Rummagene). Names were converted to human gene symbols, whatever the organism studied; row order is not kept.

Column: 41586_2023_6123_MOESM16_ESM.xlsx-ED_Fig_10f-Unnamed_0
Genes (253): AURKA, STK33, SRPK2, TGFBR1, JAK2, SGK2, EPHB4, GRK7, NEK2, ERBB2, FLT4, PLK2, MAP3K10, ABL1, PRKCA, PAK3, MAPK10, PRKG1, STK24, PIK3CG, MATK, STK26, PLK3, PRKD2, NEK9, DCLK2, STK17A, PAK5, SRC, MAP3K8, ROCK1, MAP2K6, LTK, FLT1, CAMK2D, JAK3, EPHA1, TAOK3, IGF1R, HIPK3, RPS6KB1, PIK3C2B, MKNK1, DYRK4, MAPKAPK2, IRAK4, RPS6KA5, ABL2, ZAP70, MAP4K2, YES1, IKBKB, CAMK1D, STK16, CSK, RET, KRAS, FGFR3, PTK2, CLK2, FES, CSNK1E, MAPK12, EPHB1, EEF2K, BRSK1, PRKCQ, ITK, PRKCI, MAP3K2, RIPK2, FGR, BLK, CSNK2A1, CSF1R, SYK, SGK3, ERBB4, CLK1, INSR, NEK6, DDR1, DAPK1, PRKCZ, GRK4, NTRK3, CLK4, CSNK1G1, PRKCB, EPHA2, MAPK13, CHEK2, MAPK14, FGFR4, PTK6, SRPK1, NUAK1, SGK1, ALK, MUSK, EPHA3, PAK4, ACVR1, PRKCE, LRRK2, CHEK1, AURKC, TAOK2, CAMK4, CAMKK1, HIPK4, WNK2, PRKCG, GRK2, PAK6, FRK, MAP3K3, PDK1, ROCK2, FER, WEE1, TTK, NEK4, PIM2, GRK3, MAPK1, AXL, NLK, EPHA8, LIMK2, EPHA4, DAPK3, EPHB2, SRPK3, DYRK1B, RPS6KA6, HIPK2, MARK1, PRKCD, RPS6KA4, TYK2, TSSK2, PHKG1, SPHK1, MAP2K1, EGFR, IKBKE, MELK, PLK1, AKT3, MERTK, PHKG2, PRKACA, IRAK1, MARK4, CSNK1D, PI4KB, PRKD1, PKN1, GSK3B, MST1R, PRKD3, BMX, MAP3K11, FGFR1, CSNK2A2, KIT, MARK2, PIM1, JAK1, PRKX, GRK5, NTRK1, DDR2, MYLK2, RPS6KA1, MAP2K2, TXK, PIK3C3, MAP3K5, DYRK1A, LIMK1, STK4, CLK3, ACVR1B, PI4KA, MAPKAPK3, EPHB3, CAMK2A, TBK1, TEC, PAK1, STK25, ROS1, RPS6KA3, KDR, RPS6KA2, PDGFRA, MAPK11, ACVR2B, MAP4K5, MAP4K4, INSRR, BTK, AKT1, DMPK, NEK1, SRMS, MYLK, HASPIN, MAPK9, GRK6, TNK2, TYRO3, NTRK2, LCK, BRAF, EPHA7, CAMK2B, DYRK3, SPHK2, AURKB, PIK3C2A, CSNK1G2, PRKCH, MAP3K9, PRKG2, SLK, SIK2, FLT3, MAPK3, PASK, CSNK1G3, EPHA5, MAP3K20, PAK2, HIPK1, MINK1, FGFR2, AKT2, CAMKK2, MET, PDGFRB, PTK2B, HCK, GSK3A, FYN, TEK, STK3, MAP3K14, MAPKAPK5, CSNK1A1, MAPK8

Column: 41586_2023_6123_MOESM14_ESM.xlsx-ED_Fig_8a-Unnamed_0
Genes (50): RHOB, BRIX1, PNRC1, MEPCE, DUSP4, TSC22D3, ELK3, EPHA2, ZFYVE1, PHC2, TNS4, DUSP6, MAT2A, SPRY2, RRS1, SPRY4, BMF, FOSL1, STAMBPL1, OGA, KLF2, MAP3K14, KLF7, FBXL3, NIP7, BBC3, SPRY1, MFSD2A, TOP1, ZNF367, MYEOV, EGR1, SPRED1, CCND1, ELF3, PRAG1, PHLDA1, URB2, CDKN1B, KRAS, DUSP5, RRAGC, RNF38, YWHAH, KCTD7, MARS2, JAG1, DNMBP, SPRED2, KLF11
